Paper: PMC6908522
Gene lists read by software from the paper's tables and supplementary files (Rummagene). Names were converted to human gene symbols, whatever the organism studied; row order is not kept.

Column: Table_2.docx-0-Gene; Table_3.xlsx-CCPs-LC_LD; Table_3.xlsx-CCPs-LC_LD_1
Caption: network genes with lung cancer, and most of them with other lung diseases ( **Supplementary Table 2**)  Click here for additional data file
Genes (41): ASCC3, ATP2A2, AURKB, BIRC5, BUB1B, CCNA2, CCNB1, CCNB2, CENPE, CHAF1A, COL1A1, DTL, E2F1, FEN1, HMMR, KIF11, KIF2C, MCM2, MCM4, MCM6, MCM7, MKI67, MRPS30, MSH2, NR4A2, PARP1, PCNA, RAD54L, RFC2, RFC3, RRM1, RSRC1, SCG5, SHMT2, SPP1, TOP2A, TOPBP1, TPX2, YY1, ZEB1, ZWILCH

Column: Table_3.xlsx-REDCOEXANFUN-lung_cancer
Caption: in cancer. The Cytoscape network analysis showed that the CCPs are highly interconnected ( **Supplementary Table 3**)  Click here for additional data file
Genes (8): BUB1B, CCNA2, FEN1, MSH2, PARP1, PCNA, RAD54L, RRM1

Column: Table_3.xlsx-REDCOEXANFUN-CANCER
Caption: in cancer. The Cytoscape network analysis showed that the CCPs are highly interconnected ( **Supplementary Table 3**)  Click here for additional data file
Genes (38): ASCC3, ATP2A2, AURKB, BIRC5, BUB1B, CCNA2, CCNB1, CCNB2, CENPE, CHAF1A, COL1A1, DTL, E2F1, FEN1, HMMR, KIF11, KIF2C, MCM2, MCM4, MCM6, MCM7, MKI67, MRPS30, MSH2, PARP1, PCNA, RAD54L, RFC2, RFC3, RRM1, RSRC1, SCG5, SHMT2, SPP1, TOP2A, TOPBP1, TPX2, ZWILCH

Column: Table_3.xlsx-REDCOEXANFUN-DNA_replication
Caption: in cancer. The Cytoscape network analysis showed that the CCPs are highly interconnected ( **Supplementary Table 3**)  Click here for additional data file
Genes (8): FEN1, MCM2, MCM4, MCM6, MCM7, PCNA, RFC2, RFC3

Column: Table_3.xlsx-REDCOEXANFUN-Cell_cycle
Caption: in cancer. The Cytoscape network analysis showed that the CCPs are highly interconnected ( **Supplementary Table 3**)  Click here for additional data file
Genes (10): BUB1B, CCNA2, CCNB1, CCNB2, E2F1, MCM2, MCM4, MCM6, MCM7, PCNA

Column: Table_3.xlsx-CCPs-41_ILDs; Table_3.xlsx-Cluster41-Gene
Caption: in cancer. The Cytoscape network analysis showed that the CCPs are highly interconnected ( **Supplementary Table 3**)  Click here for additional data file
Genes (9): ALDH6A1, CYP4F12, FEZ2, HEXA, MATK, MET, NPC1, PTGER2, RBPMS

Column: Table_3.xlsx-CCPs-40_Emphysema; Table_3.xlsx-Cluster40-Gene
Caption: in cancer. The Cytoscape network analysis showed that the CCPs are highly interconnected ( **Supplementary Table 3**)  Click here for additional data file
Genes (168): A1CF, AAAS, ABCD2, ACADS, AGFG1, AGPAT1, AKR1C1, ANGPTL3, ARHGEF10L, ARID4B, ARVCF, ATP9A, BATF3, BEX4, BMP2K, BRD9, BSDC1, CACNA1B, CASP1, CDADC1, CDC123, CDC25B, CDH4, CDK6, CDS2, CEBPE, CENPN, CEP192, CEP97, CERS4, CHRNA2, CHST4, CKAP2, CLCN4, CNIH3, COG4, COL4A6, CPM, CPT1A, CTNS, CYB5A, DAPP1, DEFA6, DKK3, DNASE1, DRC3, ECD, EMP2, ENTREP1, FADS2, FAN1, FBXW11, FCN1, FKRP, FOXJ1, GAD1, GH1, GNA11, GPD2, GPN3, GPR52, GPRC5B, GRIN1, GSR, HCFC2, HP1BP3, HPS6, HRH3, HSP90B1, IL21R, IL6, IRX5, KBTBD11, KCTD12, KLK14, LOXL2, LTB4R, MAG, MAGEB3, MAGEF1, MBNL2, MEP1A, METTL22, METTL8, MGAT4B, MRPL19, MRPL4, MRPS15, MTHFSD, MYO19, NDOR1, NECTIN3, NIP7, NOC2L, NPTX1, NT5M, NXT2, OR10J1, OR1F1, P2RY14, PARP6, PAX1, PCDH7, PCDH9, PCMT1, PDE3A, PFN1, PGD, PHLDA3, PICALM, PKNOX1, PRDM9, PRKCH, PRPSAP2, PRRG3, PSEN1, PTDSS2, PTPN3, R3HDM1, RAMP3, RASSF2, RAVER2, RBM8A, RETSAT, RHOG, RIMS3, RRP8, S100A10, S100A2, SARS2, SEH1L, SELP, SERPINF1, SETD4, SGK1, SHMT2, SKI, SLC24A3, SLC31A1, SMARCC2, SMURF2, SNAPC2, SNF8, SP140L, SSX2IP, ST8SIA2, STK38, TBC1D16, TBC1D31, TGFBI, TLE1, TMEM115, TMEM43, TMSB4Y, TRIM14, UBAC1, UBQLN4, USP22, VAV1, VCAM1, VGLL3, WDR91, XAB2, YAP1, ZBTB40, ZNF221, ZNF571, ZNF780B

Column: Table_3.xlsx-CCPs-42_IPF; Table_3.xlsx-Cluter42-Gene
Caption: in cancer. The Cytoscape network analysis showed that the CCPs are highly interconnected ( **Supplementary Table 3**)  Click here for additional data file
Genes (352): ABCA3, ABCB1, ACADL, ACE2, ACVRL1, ADGRE3, ADGRL3, ADIRF, AGER, AGTR2, AK4, AK5, ALDH3A1, ALDH3B1, AMOTL1, ANLN, ANOS1, ANXA3, ARHGAP6, ARHGEF4, ASCC3, ASPN, B4GALT2, BACE2, BMP2, BMP4, BPIFB1, C1QB, C4A, C4BPB, C7, CA3, CA4, CABYR, CACNG6, CALCRL, CASP3, CAV1, CAV2, CAV3, CCDC68, CCK, CCL13, CCL19, CCL8, CCNA2, CCNB1, CD180, CD36, CDH13, CDH5, CDKN3, CDO1, CEMIP, CEMIP2, CFB, CFH, CFI, CHI3L2, CHRDL2, CKMT1B, CKS2, CLDN1, CLDN5, CLEC1A, CLEC3B, CLIC3, CLIC5, COL15A1, COL5A2, COL7A1, COL9A3, COMP, COX4I2, CP, CPB2, CPNE5, CPXM1, CR2, CRABP1, CRIPTO, CRLF1, CRTAC1, CSF3, CSF3R, CSRNP1, CST6, CXCL12, CXCL13, CXCL14, CXCL2, CYP1B1, CYP24A1, CYTL1, DAPK2, DENND3, DEPTOR, DGKA, DIRAS3, DKK2, DOCK4, DOK5, DPYSL3, EAF2, ECHDC3, EDN1, EFNB1, ELOVL4, EMP2, ENC1, EPAS1, EPB41, ESM1, ETV5, EXOSC5, EZH1, F8, FABP3, FAM174B, FAT1, FBLN5, FBN1, FBN2, FGFBP2, FHL2, FKBP10, FKBP11, FMO1, FRY, FUT1, GASK1B, GATA3, GATA6, GGT5, GNPDA1, GPR4, GPR87, GRHL1, GZMA, GZMH, H2AC8, H4C3, HACD3, HAVCR1, HECW2, HEY1, HGF, HMCN1, HNRNPL, HOPX, HOXD4, HSD17B6, HSD3B7, HSP90AB1, HYAL1, HYAL2, IDO1, IFIT3, IGF1, IL13RA2, IL1A, IL1RN, IL20RA, IL2RA, IL33R, IRF1, ITGA7, ITGAL, ITGB6, ITPKC, KCNK3, KCNN2, KCNN3, KCNN4, KIAA0040, KL, KLRB1, KRT6A, LAMA3, LAMC3, LDLR, LGALS7, LGI2, LGR4, LIMS2, LMTK1, LRRC32, LTF, LYPLA1, MACROH2A2, MAGED4B, MAN1A1, MANF, MAP1B, MARCO, MATN3, MCM4, MEOX1, MME, MMP7, MPZL2, MRPL2, MTARC2, MUC5B, MYLK, MYOF, MZB1, NAB1, NEBL, NEDD9, NFYC, NHERF2, NINJ2, NKG7, NKX3-1, NUSAP1, OASL, OLFML2A, OTULINL, OVOL1, P3H2, PADI4, PALM2AKAP2, PBLD, PCDH1, PCDH12, PDGFD, PDIA4, PDLIM4, PDZD2, PELI1, PIK3C2B, PLA1A, PLA2G2A, PLA2G4A, PLA2G4C, PLA2G7, PLAC8, PLAU, PLEKHO1, PLK3, PLLP, PLVAP, PNOC, POSTN, PPBP, PRR29, PRX, PSCA, PTPN21, PTPN5, PTPRM, PTPRZ1, QKI, RAB27B, RAMP2, RARRES1, RBP2, RERGL, RGS16, RND1, ROBO4, RRM2, S100A3, S1PR1, SBDS, SBF1, SCARA3, SCG5, SEC14L1, SELE, SEMA3E, SEMA3G, SERPINA5, SERPINB2, SERPINB5, SERPINE1, SERTAD1, SFRP1, SGCG, SH2D3C, SH3GL2, SLC19A2, SLC1A1, SLC1A4, SLC2A11, SLC38A3, SLC39A3, SLC39A8, SLCO2A1, SLIT2, SLN, SMAD1, SMAD6, SMPDL3A, SNAI2, SPOCK2, SPON1, SPP1, SPRR1A, SPRR1B, SPRYD7, SRPRA, SSR4, STARD8, STEAP3, SULF1, SUPT7L, SUSD2, SYNDIG1, SYNPO2, SYT8, SYTL2, TARP, TDO2, TEK, TESK2, TICAM1, TIE1, TMEM100, TMEM158, TMEM204, TMEM74B, TMSB15A, TNFAIP6, TNFRSF17, TNNC1, TNS1, TP63, TPBG, TRAM1, TREM1, TRIM2, TRIP10, TSPAN13, TUBB2A, TWIST1, UBE2C, UBE2T, UGT1A9, VAMP5, VAT1L, VEGFC, VGLL3, VIP, VIPR1, VPREB3, WBP4, WNT7A, YEATS4, ZKSCAN7, ZNF436

Column: Table_3.xlsx-CCP40EM-CANCER
Caption: in cancer. The Cytoscape network analysis showed that the CCPs are highly interconnected ( **Supplementary Table 3**)  Click here for additional data file
Genes (38): AKR1C1, ARHGEF10L, ARVCF, CASP1, CDC25B, CDK6, CEBPE, CERS4, DEFA6, DKK3, DNASE1, EMP2, FKRP, GH1, GNA11, GSR, IL6, IRX5, KLK14, LTB4R, PCDH7, PGD, PRKCH, PTPN3, R3HDM1, RHOG, S100A10, S100A2, SELP, SERPINF1, SGK1, SHMT2, SLC24A3, SNF8, TLE1, VCAM1, VGLL3, YAP1

Column: Table_3.xlsx-CCP40EM-LUNG
Caption: in cancer. The Cytoscape network analysis showed that the CCPs are highly interconnected ( **Supplementary Table 3**)  Click here for additional data file
Genes (33): AGPAT1, AKR1C1, ARID4B, ATP9A, BATF3, BRD9, CEP97, CERS4, CNIH3, CPM, EMP2, FAN1, FCN1, GPN3, GSR, HSP90B1, IL6, LTB4R, MAGEF1, METTL22, MGAT4B, MRPL4, PFN1, PGD, PRKCH, RAMP3, RBM8A, SETD4, SLC31A1, SMURF2, UBAC1, XAB2, YAP1

Column: Table_3.xlsx-CCP42_IPF-Bronchiolitis_Viral_Respiratory_Syncytial_Virus_Infections
Caption: in cancer. The Cytoscape network analysis showed that the CCPs are highly interconnected ( **Supplementary Table 3**)  Click here for additional data file
Genes (22): CCL13, CCL19, CCL8, CSF3, CSF3R, CXCL13, CXCL14, CXCL2, EDN1, GATA3, GZMA, HAVCR1, IL13RA2, IL1A, IL1RN, IL2RA, IRF1, LTF, MUC5B, PDLIM4, PPBP, VIP

Column: Table_3.xlsx-CCP42_IPF-hypertension
Caption: in cancer. The Cytoscape network analysis showed that the CCPs are highly interconnected ( **Supplementary Table 3**)  Click here for additional data file
Genes (32): ABCB1, ACE2, ACVRL1, AGTR2, CALCRL, CD36, CDH13, CFH, CR2, CXCL12, CYP1B1, EDN1, FABP3, FHL2, GATA3, HGF, IGF1, IL1A, IL1RN, KL, LAMA3, LDLR, MYLK, PIK3C2B, SBF1, SELE, SERPINE1, SLC19A2, SLC39A8, SLIT2, SPP1, YEATS4

Column: Table_3.xlsx-CCP42_IPF-CANCER
Caption: in cancer. The Cytoscape network analysis showed that the CCPs are highly interconnected ( **Supplementary Table 3**)  Click here for additional data file
Genes (95): ABCB1, AGER, AGTR2, ALDH3A1, ASCC3, BMP2, BMP4, C1QB, C4A, C4BPB, C7, CASP3, CAV1, CAV2, CCL13, CCL8, CCNA2, CCNB1, CD180, CD36, CFB, CFH, COX4I2, CPB2, CR2, CSF3, CSF3R, CXCL12, CXCL14, CYP1B1, CYP24A1, DIRAS3, DKK2, DOCK4, EDN1, EMP2, EPAS1, EZH1, FBN1, FMO1, GATA3, GATA6, HGF, HOXD4, IGF1, IL1A, IL1RN, IL2RA, IL33R, IRF1, ITGA7, KL, LDLR, MACROH2A2, MCM4, MME, MMP7, MUC5B, NFYC, NKX3-1, OVOL1, PADI4, PIK3C2B, PLA2G2A, PLAU, PLK3, POSTN, PSCA, PTPN21, PTPN5, PTPRM, RGS16, ROBO4, SCG5, SELE, SERPINB2, SERPINE1, SGCG, SH3GL2, SLC2A11, SLC39A8, SLIT2, SMAD1, SPOCK2, SPP1, SYNDIG1, TICAM1, TNFAIP6, TNFRSF17, TP63, TRAM1, TWIST1, UGT1A9, VEGFC, VGLL3

Column: Table_3.xlsx-CCP42_IPF-extracellular_matrix_organization
Caption: in cancer. The Cytoscape network analysis showed that the CCPs are highly interconnected ( **Supplementary Table 3**)  Click here for additional data file
Genes (19): COL5A2, COL7A1, COL9A3, COMP, FBLN5, FBN1, FBN2, ITGA7, ITGAL, ITGB6, LAMA3, LAMC3, MATN3, OLFML2A, POSTN, SERPINB5, SERPINE1, SPOCK2, SPP1

Column: Table_3.xlsx-CCP42_IPF-cell_adhesion
Caption: in cancer. The Cytoscape network analysis showed that the CCPs are highly interconnected ( **Supplementary Table 3**)  Click here for additional data file
Genes (28): ANOS1, CD36, CDH13, CDH5, COL15A1, COL7A1, COMP, CSF3R, CXCL12, CYP1B1, EFNB1, EMP2, FAT1, ITGA7, ITGAL, ITGB6, LAMA3, LAMC3, NEDD9, NINJ2, PDZD2, POSTN, S1PR1, SELE, SPON1, SPP1, TNFAIP6, TPBG

Column: Table_3.xlsx-CCP42_IPF-inflammatory_response
Caption: in cancer. The Cytoscape network analysis showed that the CCPs are highly interconnected ( **Supplementary Table 3**)  Click here for additional data file
Genes (25): AGER, AGTR2, BMP2, C4A, CCL13, CCL19, CCL8, CD180, CDO1, CXCL12, CXCL13, CXCL2, GGT5, HYAL1, IL1A, IL2RA, ITGAL, ITGB6, PLA2G4C, PPBP, SELE, SMAD1, SPP1, TICAM1, TNFAIP6

Column: Table_3.xlsx-CCP42_IPF-positive_regulation_of_cell_migration
Caption: in cancer. The Cytoscape network analysis showed that the CCPs are highly interconnected ( **Supplementary Table 3**)  Click here for additional data file
Genes (16): BMP2, BMP4, CDH13, CEMIP, CRIPTO, EDN1, HGF, IGF1, MYLK, PDGFD, PLAU, S1PR1, SEMA3E, SEMA3G, SNAI2, TNFAIP6

Column: Table_3.xlsx-CCP42_IPF-angiogenesis
Caption: in cancer. The Cytoscape network analysis showed that the CCPs are highly interconnected ( **Supplementary Table 3**)  Click here for additional data file
Genes (23): ACVRL1, ANXA3, CALCRL, CAV1, COL15A1, CYP1B1, EPAS1, ESM1, GATA6, HEY1, HGF, HYAL1, IL1A, RAMP2, ROBO4, S1PR1, SERPINE1, TEK, TIE1, TMEM100, TWIST1, VEGFC, WNT7A

Column: Table_3.xlsx-CCP42_IPF-immune_response
Caption: in cancer. The Cytoscape network analysis showed that the CCPs are highly interconnected ( **Supplementary Table 3**)  Click here for additional data file
Genes (22): C7, CCL13, CCL19, CCL8, CD36, CR2, CSF3, CXCL12, CXCL13, CXCL14, CXCL2, GZMA, GZMH, IL1A, IL1RN, IL2RA, IL33R, PPBP, SMAD6, SUSD2, VIPR1, VPREB3

Column: Table_3.xlsx-CCP42_IPF-cellular_response_to_tumor_necrosis_factor
Caption: in cancer. The Cytoscape network analysis showed that the CCPs are highly interconnected ( **Supplementary Table 3**)  Click here for additional data file
Genes (11): CCL13, CCL19, CCL8, CRIPTO, EDN1, GATA3, HYAL1, HYAL2, NKX3-1, POSTN, SFRP1

Column: Table_3.xlsx-CCP42_IPF-Complement_and_coagulation_cascades
Caption: in cancer. The Cytoscape network analysis showed that the CCPs are highly interconnected ( **Supplementary Table 3**)  Click here for additional data file
Genes (13): C1QB, C4A, C4BPB, C7, CFB, CFH, CFI, CPB2, CR2, F8, PLAU, SERPINA5, SERPINE1

Column: Table_3.xlsx-CCP42_IPF-Focal_adhesion
Caption: in cancer. The Cytoscape network analysis showed that the CCPs are highly interconnected ( **Supplementary Table 3**)  Click here for additional data file
Genes (15): CAV1, CAV2, CAV3, COL5A2, COMP, HGF, IGF1, ITGA7, ITGB6, LAMA3, LAMC3, MYLK, PDGFD, SPP1, VEGFC

Column: Table_3.xlsx-CCP42_IPF-Protein_digestion_and_absorption
Caption: in cancer. The Cytoscape network analysis showed that the CCPs are highly interconnected ( **Supplementary Table 3**)  Click here for additional data file
Genes (9): ACE2, COL15A1, COL5A2, COL7A1, COL9A3, CPB2, KCNN4, MME, SLC1A1

Column: Table_3.xlsx-CCP42_IPF-Cytokine-cytokine_receptor_interaction
Caption: in cancer. The Cytoscape network analysis showed that the CCPs are highly interconnected ( **Supplementary Table 3**)  Click here for additional data file
Genes (15): BMP2, CCL13, CCL19, CCL8, CSF3, CSF3R, CXCL12, CXCL13, CXCL14, CXCL2, IL1A, IL20RA, IL2RA, PPBP, TNFRSF17

Column: Table_3.xlsx-CCP42_IPF-ECM-receptor_interaction
Caption: in cancer. The Cytoscape network analysis showed that the CCPs are highly interconnected ( **Supplementary Table 3**)  Click here for additional data file
Genes (8): CD36, COL5A2, COMP, ITGA7, ITGB6, LAMA3, LAMC3, SPP1

Column: Table_3.xlsx-CCP42_IPF-p53_signaling_pathway
Caption: in cancer. The Cytoscape network analysis showed that the CCPs are highly interconnected ( **Supplementary Table 3**)  Click here for additional data file
Genes (7): CASP3, CCNB1, IGF1, RRM2, SERPINB5, SERPINE1, STEAP3

Column: Table_3.xlsx-CCP42_IPF-PI3K-Akt_signaling_pathway
Caption: in cancer. The Cytoscape network analysis showed that the CCPs are highly interconnected ( **Supplementary Table 3**)  Click here for additional data file
Genes (16): COL5A2, COMP, CSF3, CSF3R, HGF, HSP90AB1, IGF1, IL2RA, ITGA7, ITGB6, LAMA3, LAMC3, PDGFD, SPP1, TEK, VEGFC

Column: Table_3.xlsx-CCP42_IPF-LUNG
Caption: in cancer. The Cytoscape network analysis showed that the CCPs are highly interconnected ( **Supplementary Table 3**)  Click here for additional data file
Genes (64): ABCA3, ACE2, AGER, AGTR2, AK4, ALDH3B1, BPIFB1, CA4, CALCRL, CAV1, CCL13, CCNB1, CKMT1B, CKS2, CLDN5, CLEC3B, CSF3, CYP1B1, ECHDC3, EMP2, ESM1, FBLN5, FKBP11, GPR87, H4C3, HECW2, HEY1, HSD17B6, IL13RA2, IL1A, LIMS2, MAP1B, MARCO, MPZL2, MTARC2, MYLK, MYOF, NEDD9, NHERF2, NKX3-1, NUSAP1, P3H2, PBLD, PDIA4, PDLIM4, PLAU, RGS16, S100A3, S1PR1, SEC14L1, SERPINE1, SRPRA, SYT8, SYTL2, TICAM1, TIE1, TMEM204, TNFAIP6, TREM1, TRIP10, TWIST1, UBE2T, VAMP5, VIPR1

Column: Table_3.xlsx-CCP49_PAH-bronchodilator_response
Caption: in cancer. The Cytoscape network analysis showed that the CCPs are highly interconnected ( **Supplementary Table 3**)  Click here for additional data file
Genes (34): ADCY7, ADCY9, ADRB2, ARG1, ARRB2, ATP2A2, CCL11, CHRM3, COL2A1, CREB1, CTSS, CX3CR1, ENDOU, FBN2, GAL, GRK4, HDAC1, HDAC2, HSP90AA1, IRAK3, ITPR1, ITPR3, MAPK1, MAPK3, MDM2, MFNG, PLCB1, PLCB3, PLCB4, POMC, RGS12, SMARCB1, TGFB1, VDR

Column: Table_3.xlsx-CCP49_PAH-Tobacco_Use_Disorder
Caption: in cancer. The Cytoscape network analysis showed that the CCPs are highly interconnected ( **Supplementary Table 3**)  Click here for additional data file
Genes (572): ABCA4, ACAN, ACP3, ACSS3, ADAMTS6, ADARB1, ADCY10, ADIPOR2, ADK, ADPGK, AFF1, AGBL1, AK5, ALDH3A2, ALDH6A1, ALMS1, ALS2, AMDHD1, AMPH, ANKH, ANKMY1, ANO9, AOX1, AP3D1, APP, AQP9, ARHGAP17, ARHGAP20, ARHGAP22, ARHGAP26, ARHGEF12, ARID1B, ARID4B, ARK2C, ARRB2, ARSB, ASB16, ATAD1, ATF5, ATG7, ATP2C2, ATP6V0A4, ATP8A2, ATPSCKMT, AUTS2, B4GALNT3, BABAM2, BCHE, BCL11A, BLNK, BRAF, BRCA1, BRINP3, BRWD1, BTRC, BZW2, CACNA2D1, CALCRL, CALN1, CAMK2D, CAMTA1, CAPN13, CAST, CBS, CCBE1, CCDC148, CCDC178, CCDC57, CCHCR1, CCSER2, CD163, CD226, CD5L, CDC123, CDC42BPB, CDH26, CDH4, CDK19, CDK5, CDKL1, CDKL3, CHD1, CHID1, CHRNA4, CHRNG, CHST11, CHST8, CIITA, CKS1B, CLDN1, CLDN10, CLEC16A, CLINT1, CLTCL1, CMPK2, CNNM2, CNOT4, CNOT6L, CNTN3, COL19A1, CPB2, CPLX2, CSDE1, CTDSPL, CTNNA3, CTTNBP2, CYP17A1, CYP2B6, CYP4V2, DACT2, DCAF5, DCAKD, DCHS1, DCLK3, DDR2, DENND2A, DENND2B, DGKG, DGKI, DHX35, DLG1, DNAH12, DNAH3, DNAL1, DNASE1L3, DNHD1, DOCK1, DPH6, DPP6, DPYD, DRAM2, DRD3, DSCAML1, EDRF1, EEF2, EFCAB12, EIF2AK3, ELAPOR1, ELF1, ELL2, ELOVL2, ELOVL5, ENOX1, EPB41L2, EPB41L4A, EPDR1, ERN2, EYA4, FA2H, FADS2, FAM114A1, FAM13A, FAM193A, FAM81B, FARS2, FBLN5, FBXL17, FBXO11, FBXO3, FBXO36, FCHSD2, FDX1, FEZ2, FGD4, FGF23, FGFR2, FHAD1, FHOD3, FILIP1L, FLT3, FOLH1, FOLR1, FOXJ3, FOXP1, FRMD4A, FRRS1, GABBR1, GALNS, GALNT14, GALNT16, GALNT2, GASK1A, GBF1, GFOD1, GKN1, GNA12, GON4L, GPATCH1, GPATCH2, GPC6, GPHN, GPR26, GRB2, HDAC1, HEATR5B, HEBP1, HECW2, HERC2, HIVEP3, HK1, HMGCLL1, HMGXB4, HNF4A, HP1BP3, HS6ST3, HSD17B2, HTRA1, HYDIN, IFI16, IGF2BP3, IGSF5, IL19, IL6R, ILDR1, ILDR2, INHBA, INO80, INPP4B, IPCEF1, ITGA11, ITGA5, ITGB3BP, ITIH5, ITPKC, ITPR1, ITPR3, KAZN, KCNH1, KCNH5, KCNJ16, KCNK13, KCTD10, KIF13A, KIF26B, KIF5C, KIRREL3, KLF3, KLHDC7A, KLHL2, KLRG1, KREMEN1, KRIT1, KY, L3HYPDH, L3MBTL4, LAP3, LBP, LDAF1, LHFPL3, LIG3, LIMCH1, LIN52, LMCD1, LRGUK, LRP1B, LRP2, LRRC55, LRRFIP1, LRRN2, LYPD6, LYPD6B, MACF1, MAGOHB, MAML2, MAN2A1, MAP3K13, MAPRE2, MAST4, MAU2, MCC, MCCC1, MCF2L2, MCPH1, MCTP1, MDGA2, MDM4, MED12L, MED13L, MEF2A, MERTK, MEX3C, MFSD6L, MGAT4C, MICAL2, MIMS2, MKNK1, MLIP, MORF4L1, MOV10L1, MPP4, MRGPRX4, MROH8, MRPL19, MRPL46, MRPS18C, MTARC2, MTOR, MYH10, MYO5C, MYPN, NAALAD2, NALCN, NBAS, NCAPD3, NCK2, NDUFAF5, NECAB2, NEK10, NELL2, NEXN, NF2, NFASC, NKAIN2, NMNAT2, NMU, NOS1AP, NPHS2, NR3C2, NR4A2, NRAS, NRSN1, NTNG1, NTRK3, NUP42, NUP50, NXPH1, OASL, OLFM3, OLFML2B, OSBPL10, OSCP1, OXGR1, P2RY6, PACS1, PAK1, PAPPA2, PARD3B, PARD6G, PARM1, PARN, PARP6, PARPBP, PARVB, PAX8, PCCA, PCDH10, PCSK2, PDE9A, PDGFD, PELI2, PEX5L, PFKM, PGAP1, PGLYRP4, PHACTR1, PHYHIPL, PIGP, PIK3C2A, PLCB1, PLCB4, PLCE1, PLCG2, PLD1, PLXDC2, POC1B, POLE, POLR3A, POLR3B, PPIL3, PPP1R12A, PPP1R17, PRC1, PRDM5, PRG3, PRKCH, PRR5, PSEN1, PSMC1, PTGER3, PTN, PTPN5, PTPRT, PUS7, PXYLP1, PYHIN1, RAB11FIP4, RAB15, RAB17, RAB39A, RAB3C, RABGAP1L, RALA, RALY, RAP1GAP2, RASGRP3, RBFOX1, RBL1, RBM19, RBM27, RBM47, RCAN1, RCBTB2, REN, RERE, RESF1, RFC3, RGS5, RIMS1, RNF138, RNF180, RNF217, ROBO1, ROBO2, ROR1, RPH3AL, RPS6KA5, RRP12, RSPO3, RTF1, RTN1, RTN4IP1, RUNX2, RYR1, SASH1, SCAF1, SCAMP1, SCARB1, SCFD1, SCLY, SCN2A, SCN8A, SCOC, SCYL3, SDAD1, SDCCAG8, SDHB, SEC23A, SEC23B, SEC24D, SEL1L2, SEMA3A, SERPINB8, SESN3, SESTD1, SETBP1, SHISA6, SIAH3, SIRT1, SKAP1, SLC12A8, SLC16A7, SLC18A3, SLC25A21, SLC39A12, SLC5A7, SLC6A3, SLC6A7, SLC7A14, SLC8A3, SLC9A9, SLIT2, SNAP91, SNX20, SNX4, SOBP, SOS1, SOX6, SP140L, SPAG16, SPATS2, SPOCK1, SPOP, SRBD1, SRP54, SSBP2, SSBP3, SSR2, ST6GAL1, STARD13, STARD4, STIL, STIM2, STK10, STK4, SUCLG2, SV2C, SVIL, SYNPR, SYT16, SYT9, TAF15, TAGLN, TAOK3, TAS2R16, TBC1D14, TBC1D22B, TBX15, TBX5, TCERG1L, TEAD1, TENM2, TERT, TGFBRAP1, THEMIS2, THRB, THSD7B, TIAM2, TIMELESS, TLCD4, TLK2, TLN2, TM9SF2, TMC5, TMEM120B, TMEM131, TMEM132B, TMEM43, TMEM51, TMPRSS12, TNFRSF8, TNPO3, TNR, TOR3A, TP53BP1, TP53BP2, TPM1, TSHR, TSPAN18, TSPAN5, TSPAN8, TTBK2, TTC14, TTLL1, TUBGCP3, TXLNB, UBAC2, UBQLNL, UGT3A1, USH1C, USP32, USP34, USP7, UST, VAC14, VPS37C, VWA8, VWDE, WDR17, WDR41, WDR59, WNK1, WWC1, XPO6, YAP1, ZBTB21, ZBTB40, ZC3H12C, ZMIZ1, ZMYM2, ZNF138, ZNF142, ZNF224, ZNF365, ZNF440, ZNF562, ZNF680, ZNF813, ZNF821, ZNF93, ZSWIM2, ZSWIM5, ZZEF1

Column: Table_3.xlsx-CCP49_PAH-Regulation_of_actin_cytoskeleton
Caption: in cancer. The Cytoscape network analysis showed that the CCPs are highly interconnected ( **Supplementary Table 3**)  Click here for additional data file
Genes (57): ABI2, APC2, ARHGEF12, ARHGEF4, ARHGEF7, BRAF, CHRM1, CHRM3, CYFIP2, DIAPH3, DOCK1, FGF1, FGF23, FGF3, FGFR2, FGFR4, FN1, GNA12, INS, IQGAP1, IQGAP3, ITGA10, ITGA11, ITGA3, ITGA5, ITGA6, ITGAL, ITGAX, ITGB2, ITGB5, ITGB7, MAPK1, MAPK3, MYL11, MYL12B, MYL5, NRAS, PAK1, PDGFA, PDGFD, PFN1, PFN2, PIK3CA, PIK3CD, PIK3CG, PIP5K1A, PPP1CA, PPP1CB, PPP1R12A, RHOA, ROCK2, RRAS2, SOS1, VAV1, VCL, WASF1, WASF2

Column: Table_3.xlsx-CCP49_PAH-Phosphatidylinositol_signaling_system
Caption: in cancer. The Cytoscape network analysis showed that the CCPs are highly interconnected ( **Supplementary Table 3**)  Click here for additional data file
Genes (32): CALML5, DGKG, DGKI, DGKQ, IMPA2, INPP4A, INPP4B, INPP5B, INPP5J, INPP5K, IP6K3, IPMK, ITPKA, ITPKC, ITPR1, ITPR3, PIK3C2A, PIK3C2G, PIK3CA, PIK3CD, PIK3CG, PIP5K1A, PLCB1, PLCB3, PLCB4, PLCD1, PLCE1, PLCG1, PLCG2, PPIP5K1, PTEN, SYNJ1

Column: Table_3.xlsx-CCP49_PAH-Inositol_phosphate_metabolism
Caption: in cancer. The Cytoscape network analysis showed that the CCPs are highly interconnected ( **Supplementary Table 3**)  Click here for additional data file
Genes (25): ALDH6A1, IMPA2, INPP4A, INPP4B, INPP5B, INPP5J, INPP5K, IPMK, ITPKA, ITPKC, PIK3C2A, PIK3C2G, PIK3CA, PIK3CD, PIK3CG, PIP5K1A, PLCB1, PLCB3, PLCB4, PLCD1, PLCE1, PLCG1, PLCG2, PTEN, SYNJ1

Column: Table_3.xlsx-CCP49_PAH-Focal_adhesion
Caption: in cancer. The Cytoscape network analysis showed that the CCPs are highly interconnected ( **Supplementary Table 3**)  Click here for additional data file
Genes (54): ARHGAP5, BIRC2, BRAF, CAV1, CAV3, COL2A1, COL3A1, COL4A2, COL6A5, COMP, DOCK1, FLT1, FN1, GRB2, ITGA10, ITGA11, ITGA3, ITGA5, ITGA6, ITGB5, ITGB7, LAMA3, LAMB4, LAMC2, MAPK1, MAPK10, MAPK3, MET, MYL11, MYL12B, MYL5, PAK1, PARVA, PARVB, PDGFA, PDGFD, PIK3CA, PIK3CD, PIK3CG, PPP1CA, PPP1CB, PPP1R12A, PTEN, RAP1B, RHOA, ROCK2, SOS1, THBS4, TLN2, TNR, VASP, VAV1, VCL, VWF

Column: Table_3.xlsx-CCP49_PAH-TNF_signaling_pathway
Caption: in cancer. The Cytoscape network analysis showed that the CCPs are highly interconnected ( **Supplementary Table 3**)  Click here for additional data file
Genes (32): BIRC2, CASP8, CCL2, CCL20, CHUK, CREB1, CXCL1, CXCL2, EDN1, ICAM1, IL15, IL6, ITCH, JUNB, LIF, MAPK1, MAPK10, MAPK3, MMP14, MMP3, MMP9, PIK3CA, PIK3CD, PIK3CG, RIPK3, RPS6KA4, RPS6KA5, SELE, TAB1, TNFAIP3, TNFRSF1A, VCAM1

Column: Table_3.xlsx-Cluster41-Nodes
Caption: in cancer. The Cytoscape network analysis showed that the CCPs are highly interconnected ( **Supplementary Table 3**)  Click here for additional data file
Genes (6): ALDH6A1, HEXA, MATK, MET, NPC1, PTGER2

Column: Table_3.xlsx-Cluster40-Nodes
Caption: in cancer. The Cytoscape network analysis showed that the CCPs are highly interconnected ( **Supplementary Table 3**)  Click here for additional data file
Genes (27): A1CF, ANGPTL3, ARHGEF10L, CACNA1B, CDH4, CDK6, CEBPE, CHST4, CNIH3, FADS2, FAN1, FBXW11, GPD2, GRIN1, NOC2L, PRKCH, PTPN3, RHOG, S100A10, SGK1, SKI, SSX2IP, ST8SIA2, TGFBI, TLE1, YAP1, YY1

Column: Table_3.xlsx-Cluster40-Nodes_1
Caption: in cancer. The Cytoscape network analysis showed that the CCPs are highly interconnected ( **Supplementary Table 3**)  Click here for additional data file
Genes (31): AAAS, ARHGEF10L, BATF3, CACNA1B, CDC25B, CDH4, CHST4, CYB5A, FADS2, FAN1, FBXW11, GAD1, GH1, GNA11, GPD2, GRIN1, IL21R, MAG, MGAT4B, NDOR1, NOC2L, PDE3A, PRKCH, PTPN3, RASSF2, RHOG, SKI, SSX2IP, TBC1D16, TGFBI, ZEB1
